Paper: PMC6410372
Source: Rummagene, which extracts columns of genes from supplementary tables. Genes are given as human symbols even where the study used another organism, and not in the table's order.

Column: v1.xml-Table_1-Proseek_Protein_Abbreviation
Genes (7): RSPO3 FCRLB WFDC2 KLK13 IL6 TNFRSF6B NECTIN4

Column: v1.xml-Table_1-HUGO_Gene_Symbol
Genes (12): NECTIN4 MDK RSPO3 KLK13 KLK11 MUC16 FCRLB IL6 FOLR1 ADAMTS15 TNFRSF6B WFDC2

Column: v1.xml-Table_2-Protein
Genes (30): CD70 MSLN FASLG CD48 XPNPEP2 GPC1 RET ERBB2 ITGB5 GZMB CD207 LY9 GPNMB KITLG ITGAV TNFRSF19 FADD MIA LYPD3 RSPO3 CEACAM5 IL6 KLK13 EGF KLK11 CRNN TLR3 ICOSLG CEACAM1 S100A4
